Paper: PMC9986671 (part 13 of 57)
Source: Rummagene, which extracts columns of genes from supplementary tables. Genes are given as human symbols even where the study used another organism, and not in the table's order.

Column: 41598_2023_30892_MOESM3_ESM.xlsx-GSE5281-Unnamed_669
Caption: infection (Fig. 1a and Supplementary 1). Pathway Analysis of upregulated genes showed AGE-RAGE and p5**3**  Supplementary Information 3
Genes (21): BRWD1 CYC1 DBR1 DNAJA3 EIF2B1 FYRD1 IQCK IZUMO4 MDM4 MZT2B PCBP2 PRKAR1B PUS7L RBBP4 SCAMP2 TMED3 TMF1 UTP18 WDR3 ZNF622 ZNHIT2

Column: 41598_2023_30892_MOESM3_ESM.xlsx-GSE5281-Unnamed_670
Caption: infection (Fig. 1a and Supplementary 1). Pathway Analysis of upregulated genes showed AGE-RAGE and p5**3**  Supplementary Information 3
Genes (22): BCCIP BUB3 CCDC47 CLNS1A CNNM2 COA7 DDAH2 GLOD4 GORASP2 KLHL21 LRP10 MSTO1 NXF1 PRKAR1A SCFD1 SRRT STRBP TJP1 TMEM37 TSPAN5 TUBGCP3 UBXN4

Column: 41598_2023_30892_MOESM3_ESM.xlsx-GSE5281-Unnamed_671
Caption: infection (Fig. 1a and Supplementary 1). Pathway Analysis of upregulated genes showed AGE-RAGE and p5**3**  Supplementary Information 3
Genes (20): AP5M1 ASXL2 CDADC1 CDC50A CNNM3 COPE CTNNB1 GABPA MCU MZT2A NOG PHF14 PSME3 RAB24 RFX5 SNX9 TBC1D5 TMEM70 TRAPPC6B WBP1L

Column: 41598_2023_30892_MOESM3_ESM.xlsx-GSE5281-Unnamed_672
Caption: infection (Fig. 1a and Supplementary 1). Pathway Analysis of upregulated genes showed AGE-RAGE and p5**3**  Supplementary Information 3
Genes (20): AAMP CDIP1 COX4I1 CYCS GGPS1 IRF1 KDM5A KREMEN1 MRPL54 N4BP1 PARP3 PDCD10 PPP2R3C PSMA1 RAB29 TERF2IP TRIP12 UFSP1 UQCRC2 VPS41

Column: 41598_2023_30892_MOESM3_ESM.xlsx-GSE5281-Unnamed_673
Caption: infection (Fig. 1a and Supplementary 1). Pathway Analysis of upregulated genes showed AGE-RAGE and p5**3**  Supplementary Information 3
Genes (21): ATRAID CAPN7 CDC42EP4 CDK5R2 CHDH DNAJB9 EHMT1 ELAVL1 GSE1 HAGH LANCL1 LETMD1 LSM14A MMAB PARP4 POC1A PTBP1 SURF4 TFEB TNRC6A UNG

Column: 41598_2023_30892_MOESM3_ESM.xlsx-GSE5281-Unnamed_674
Caption: infection (Fig. 1a and Supplementary 1). Pathway Analysis of upregulated genes showed AGE-RAGE and p5**3**  Supplementary Information 3
Genes (21): BAIAP2 BANF1 CDC42EP3 GALNT18 GSK3B HES1 IRF7 METTL13 MLEC MRPL16 NGRN PARPBP PPP2R5E PSMD9 RBKS RHOG UNK WNK1 ZDHHC13 ZFP91 ZNF503

Column: 41598_2023_30892_MOESM3_ESM.xlsx-GSE5281-Unnamed_675
Caption: infection (Fig. 1a and Supplementary 1). Pathway Analysis of upregulated genes showed AGE-RAGE and p5**3**  Supplementary Information 3
Genes (22): ACER3 ATP6V0A1 CFAP57 CYP2R1 KCNAB2 MAPK6 MRPL17 MRPL18 MRPL3 NOB1 OTOS PANK4 PELI1 RABGEF1 RBBP6 RBM28 RPGRIP1L SLC25A38 SPPL2B TMEM65 VAC14 ZDHHC16

Column: 41598_2023_30892_MOESM3_ESM.xlsx-GSE5281-Unnamed_676
Caption: infection (Fig. 1a and Supplementary 1). Pathway Analysis of upregulated genes showed AGE-RAGE and p5**3**  Supplementary Information 3
Genes (21): ATP2A2 ATPSCKMT CDC42EP2 COPS7A FNIP1 GALNT10 ID3 ITFG2 KDM4C KDM6A MRPL1 PALD1 PLRG1 POLDIP3 PSMD7 RBM48 SLC25A37 SNRNP70 SRSF10 VEZT ZRANB3

Column: 41598_2023_30892_MOESM3_ESM.xlsx-GSE5281-Unnamed_677
Caption: infection (Fig. 1a and Supplementary 1). Pathway Analysis of upregulated genes showed AGE-RAGE and p5**3**  Supplementary Information 3
Genes (22): ABCB8 ARHGAP35 DCAF13 EIF2B1 GABARAPL2 H1-2 HAUS5 IL17RA ISCA2 ITFG1 ME2 MRPL15 MVK ODAD3 PMS1 RCOR3 SLC25A32 SLC29A4 TOB2 TRIAP1 VASP WEE1

Column: 41598_2023_30892_MOESM3_ESM.xlsx-GSE5281-Unnamed_678
Caption: infection (Fig. 1a and Supplementary 1). Pathway Analysis of upregulated genes showed AGE-RAGE and p5**3**  Supplementary Information 3
Genes (21): CCNB1 HSPH1 INTS8 MRPL9 MTMR4 NAA20 NKTR PIGH PITHD1 RANGAP1 SEC11C STPG1 TCERG1 TMEM144 TNPO2 TOB1 TYW5 VAV2 VIPAS39 ZDHHC14 ZRANB2

Column: 41598_2023_30892_MOESM3_ESM.xlsx-GSE5281-Unnamed_679
Caption: infection (Fig. 1a and Supplementary 1). Pathway Analysis of upregulated genes showed AGE-RAGE and p5**3**  Supplementary Information 3
Genes (21): AKTIP CHCHD3 COA7 CSNK2A1 CYC1 INTS12 NME1 OAZ1 P4HB PANK2 PNKP PPARGC1B PTP4A1 PUM1 RPS6KB2 SLC16A1 SLC29A2 SPAG9 SPG11 U2AF1L4 VCPKMT

Column: 41598_2023_30892_MOESM3_ESM.xlsx-GSE5281-Unnamed_680
Caption: infection (Fig. 1a and Supplementary 1). Pathway Analysis of upregulated genes showed AGE-RAGE and p5**3**  Supplementary Information 3
Genes (21): AIDA B3GALNT2 B3GNT7 CNPPD1 GHITM H2AZ2 HSPH1 INTS10 KLF3 METTL23 NGDN NRCAM NXF1 OST4 PAAF1 PANK3 PPP1R12A SLC25A36 SMU1 STAU2 TGFBRAP1

Column: 41598_2023_30892_MOESM3_ESM.xlsx-GSE5281-Unnamed_681
Caption: infection (Fig. 1a and Supplementary 1). Pathway Analysis of upregulated genes showed AGE-RAGE and p5**3**  Supplementary Information 3
Genes (22): ABCA1 ADSL ALDOA CTPS1 CUL4A DDX59 DNTTIP2 DTYMK GATAD2A GRPEL1 HMGCR HTT PPP2R2A PSMD8 PUS3 RAD23A RPS28 SLC25A35 TFPT TRAF7 WASL ZFHX2

Column: 41598_2023_30892_MOESM3_ESM.xlsx-GSE5281-Unnamed_682
Caption: infection (Fig. 1a and Supplementary 1). Pathway Analysis of upregulated genes showed AGE-RAGE and p5**3**  Supplementary Information 3
Genes (22): ACVR1B BYSL CCDC138 CTC1 ELAC2 HES1 LANCL2 LARP1B MAPRE2 NCBP1 NSF OVCA2 PDCD2L PRKAR1B RABGEF1 RAD23B RAD50 RBL2 RPS27 ULK4 ZDHHC24 ZNF267

Column: 41598_2023_30892_MOESM3_ESM.xlsx-GSE5281-Unnamed_683
Caption: infection (Fig. 1a and Supplementary 1). Pathway Analysis of upregulated genes showed AGE-RAGE and p5**3**  Supplementary Information 3
Genes (22): ABCA3 CLASP1 CLNS1A EXPH5 FUBP1 KLF6 KLHL21 NCBP2 PACRGL PSMD7 RAB7A RBL1 RPS15 SLC25A16 SPTLC2 TAF1B TTLL5 TXNDC11 UNG ZDHHC21 ZFP91 ZNF512

Column: 41598_2023_30892_MOESM3_ESM.xlsx-GSE5281-Unnamed_684
Caption: infection (Fig. 1a and Supplementary 1). Pathway Analysis of upregulated genes showed AGE-RAGE and p5**3**  Supplementary Information 3
Genes (22): AMN1 BUD31 CCSER2 DBF4 DHX15 DUSP28 FYTTD1 KLHL22 LCORL MRPL55 MYCN NFU1 PMM2 POLR3A PROSER3 PSMC4 PSMD5 PSME3 S100PBP TNKS2 TRNP1 TXNDC16

Column: 41598_2023_30892_MOESM3_ESM.xlsx-GSE5281-Unnamed_685
Caption: infection (Fig. 1a and Supplementary 1). Pathway Analysis of upregulated genes showed AGE-RAGE and p5**3**  Supplementary Information 3
Genes (22): CADM2 EMC3 ENTR1 FAM161A GCLC GGA1 GOPC ITGB1BP1 KIF1B MARVELD1 MPHOSPH10 MRPL27 PEX2 PNN PPP1R12B RAB1A REXO2 RWDD1 TBPL1 UXT VAPA WDHD1

Column: 41598_2023_30892_MOESM3_ESM.xlsx-GSE5281-Unnamed_686
Caption: infection (Fig. 1a and Supplementary 1). Pathway Analysis of upregulated genes showed AGE-RAGE and p5**3**  Supplementary Information 3
Genes (20): APPBP2 ARIH1 BMS1 CCNT2 CGGBP1 CS DHX57 EMC4 GABARAPL1 HDAC5 MRPL28 POLQ POLR3C PTGER3 RANGAP1 RNPS1 RPS6KA3 TBL1XR1 TMEM9 YWHAZ

Column: 41598_2023_30892_MOESM3_ESM.xlsx-GSE5281-Unnamed_687
Caption: infection (Fig. 1a and Supplementary 1). Pathway Analysis of upregulated genes showed AGE-RAGE and p5**3**  Supplementary Information 3
Genes (21): ASXL2 CD320 CEBPB CTSB EIF1 HAGH KAT5 LRP6 METTL6 MICALL1 MRPL30 NAA25 OGFOD1 RPL7L1 SFPQ TAB3 TSN UBE2D4 USP20 WAS ZNF274

Column: 41598_2023_30892_MOESM3_ESM.xlsx-GSE5281-Unnamed_688
Caption: infection (Fig. 1a and Supplementary 1). Pathway Analysis of upregulated genes showed AGE-RAGE and p5**3**  Supplementary Information 3
Genes (22): ABTB2 AHCTF1 CFAP20 CREB1 CSE1L CYCS ELMO1 KRABD5 METTL23 METTL8 MICALL2 NDEL1 NGDN NIFK PARPBP PLEKHH3 PPP2R1B PSMG4 PTS SLC25A28 SLFN5 VPS41

Column: 41598_2023_30892_MOESM3_ESM.xlsx-GSE5281-Unnamed_689
Caption: infection (Fig. 1a and Supplementary 1). Pathway Analysis of upregulated genes showed AGE-RAGE and p5**3**  Supplementary Information 3
Genes (21): ACAD10 C2CD5 CEPT1 CS DNTTIP1 EMC7 ESF1 MRPL16 NCOA2 PEX3 PPP2R1A PSMG1 PTP4A2 SCG3 TAB2 TAF15 TBL1X USP16 WBP4 ZFC3H1 ZNF627

Column: 41598_2023_30892_MOESM3_ESM.xlsx-GSE5281-Unnamed_690
Caption: infection (Fig. 1a and Supplementary 1). Pathway Analysis of upregulated genes showed AGE-RAGE and p5**3**  Supplementary Information 3
Genes (21): ABLIM2 CDC37L1 DNTTIP2 EIF5 EMC8 EZH1 FTH1 JPT1 LAMB1 LSM14B MTMR9 NSMCE1 PPDPF RABAC1 RELL2 SLC44A1 SNRNP48 TM2D2 TRAF7 TSEN2 ZFX

Column: 41598_2023_30892_MOESM3_ESM.xlsx-GSE5281-Unnamed_691
Caption: infection (Fig. 1a and Supplementary 1). Pathway Analysis of upregulated genes showed AGE-RAGE and p5**3**  Supplementary Information 3
Genes (21): ACVR2A ARF4 CAB39L CBR4 COPS7B DALRD3 GCAT HIRIP3 HSPE1 KAT7 LSM14A MAP4K4 NCOA7 NKTR PIM2 POLDIP3 RFX1 TBC1D7 TDP1 ZCCHC7 ZNF622

Column: 41598_2023_30892_MOESM3_ESM.xlsx-GSE5281-Unnamed_692
Caption: infection (Fig. 1a and Supplementary 1). Pathway Analysis of upregulated genes showed AGE-RAGE and p5**3**  Supplementary Information 3
Genes (21): AP2M1 ARF4 BCL6B BTRC CD47 CNNM2 COPS7A GFM2 HPCA NDUFS3 PDXP PIGU PUF60 RBM26 RHEBL1 SLC16A1 SLC31A2 TENT4A THAP4 WEE1 XPO7

Column: 41598_2023_30892_MOESM3_ESM.xlsx-GSE5281-Unnamed_693
Caption: infection (Fig. 1a and Supplementary 1). Pathway Analysis of upregulated genes showed AGE-RAGE and p5**3**  Supplementary Information 3
Genes (19): APP CABP1 DMAC2 DNAJB9 EXOSC7 FOXJ3 KPNA1 MTMR4 NAA35 NAA40 NRXN2 PIGN POLR1A PSME3 RANBP6 SAMD4B SLC35F5 SSBP1 TAF7

Column: 41598_2023_30892_MOESM3_ESM.xlsx-GSE5281-Unnamed_694
Caption: infection (Fig. 1a and Supplementary 1). Pathway Analysis of upregulated genes showed AGE-RAGE and p5**3**  Supplementary Information 3
Genes (21): ANAPC7 CHD9 CLCN3 KBTBD6 LPIN1 MRPL12 OSGEP POLR1B RAB11B RFX5 RPLP0 SERTAD2 SEZ6L2 SLC25A38 SLC9D1 SRRM2 TCERG1 TOB2 TSLIG3B ZFAND2B ZNF503

Column: 41598_2023_30892_MOESM3_ESM.xlsx-GSE5281-Unnamed_695
Caption: infection (Fig. 1a and Supplementary 1). Pathway Analysis of upregulated genes showed AGE-RAGE and p5**3**  Supplementary Information 3
Genes (20): AAAS APH1A BMS1 CTNNB1 DPP6 GATAD2A HEXA NKAP NXF1 PANK3 PAXBP1 PDHX PSIP1 RPL37A RPLP0 SCAND1 SLC25A32 TSLIG3A WASF1 ZNF277

Column: 41598_2023_30892_MOESM3_ESM.xlsx-GSE5281-Unnamed_696
Caption: infection (Fig. 1a and Supplementary 1). Pathway Analysis of upregulated genes showed AGE-RAGE and p5**3**  Supplementary Information 3
Genes (22): ABCE1 CCDC171 CISD2 COG8 EFNB3 EIF4A3 EXOSC3 HMGB3 KBTBD6 MAPK9 MBTPS1 MCM4 MRPL13 MRPL18 MRPL37 PIGP POLR2K PRPF31 RSF1 TMEM60 ZFP69B ZNF706

Column: 41598_2023_30892_MOESM3_ESM.xlsx-GSE5281-Unnamed_697
Caption: infection (Fig. 1a and Supplementary 1). Pathway Analysis of upregulated genes showed AGE-RAGE and p5**3**  Supplementary Information 3
Genes (20): CAPZA1 DHX34 DNAJC9 ESCO1 GOLGA5 HEATR6 HRH3 IQGAP3 LIMD1 MRPL36 MTR MYNN RAB3GAP1 RPL31 SPAG9 SPSB2 TAF15 TMEM53 UGP2 ZDHHC6

Column: 41598_2023_30892_MOESM3_ESM.xlsx-GSE5281-Unnamed_698
Caption: infection (Fig. 1a and Supplementary 1). Pathway Analysis of upregulated genes showed AGE-RAGE and p5**3**  Supplementary Information 3
Genes (21): CD55 COG5 COPS7A ECSIT EFCAB6 ENO1 ERICH1 GOPC GUCD1 HASPIN ITPRIP KAT5 LARS1 MLXIP NBR1 PRP4K SEC61A1 SNRPA1 TAF13 TMEM128 ZDHHC7

Column: 41598_2023_30892_MOESM3_ESM.xlsx-GSE5281-Unnamed_699
Caption: infection (Fig. 1a and Supplementary 1). Pathway Analysis of upregulated genes showed AGE-RAGE and p5**3**  Supplementary Information 3
Genes (20): ABCB8 CDH22 ECSIT FLAD1 GNA11 GPR176 IFRD2 KDM1A MGME1 MRPL42 PCBP2 PLEKHA3 RBX1 SFT2D2 TAF10 TXNDC15 UBXN4 VTI1A YWHAQ ZBTB24

Column: 41598_2023_30892_MOESM3_ESM.xlsx-GSE5281-Unnamed_700
Caption: infection (Fig. 1a and Supplementary 1). Pathway Analysis of upregulated genes showed AGE-RAGE and p5**3**  Supplementary Information 3
Genes (21): BCL7B BRMS1L CDK20 CMIP COPG1 FRMD8 GABPA KAT7 LCORL LETM2 METTL3 MIB1 MTMR4 MYH14 SAP30L SPAG7 SWI5 TUBA1C UBE2D1 ZDHHC3 ZNF266

Column: 41598_2023_30892_MOESM3_ESM.xlsx-GSE5281-Unnamed_701
Caption: infection (Fig. 1a and Supplementary 1). Pathway Analysis of upregulated genes showed AGE-RAGE and p5**3**  Supplementary Information 3
Genes (20): CCDC28A CEBPB COG2 DHX38 DPY19L4 EIF4ENIF1 FAM120A FAM131A KRR1 MRPL12 NPTN NUP42 PIP4K2A PMAIP1 PQBP1 PSENEN RBM14-RBM4 SLC35A5 TUBA1B UBE2L3

Column: 41598_2023_30892_MOESM3_ESM.xlsx-GSE5281-Unnamed_702
Caption: infection (Fig. 1a and Supplementary 1). Pathway Analysis of upregulated genes showed AGE-RAGE and p5**3**  Supplementary Information 3
Genes (21): ATP6V1H CHCHD2 COG1 EEA1 GNA12 HDAC2 MPHOSPH8 MRPL13 MRPL40 OXR1 PMM2 PSD RBM14 RIMKLA RTTN SEPHS2 STK11 TAF8 TXNDC17 YIPF6 ZNF674

Column: 41598_2023_30892_MOESM3_ESM.xlsx-GSE5281-Unnamed_703
Caption: infection (Fig. 1a and Supplementary 1). Pathway Analysis of upregulated genes showed AGE-RAGE and p5**3**  Supplementary Information 3
Genes (20): ARHGEF12 ASB6 DYNC2LI1 KLF2 LRRC58 MAD2L1 MECR MRPL27 NARS2 NDUFA13 OGFOD1 PDE6D PDK2 PIM1 SUDS3 TMEM43 TRMT112 ZBED5 ZER1 ZNF839

Column: 41598_2023_30892_MOESM3_ESM.xlsx-GSE5281-Unnamed_704
Caption: infection (Fig. 1a and Supplementary 1). Pathway Analysis of upregulated genes showed AGE-RAGE and p5**3**  Supplementary Information 3
Genes (20): ARL3 CDH26 CHORDC1 COTL1 HES1 HSPH1 KARS1 KLF6 MCCC2 MICAL2 MRPL28 NHLRC3 PARP2 RBM18 REPIN1 RPLP2 SCARB2 SLC25A40 TAF7 ZWILCH

Column: 41598_2023_30892_MOESM3_ESM.xlsx-GSE5281-Unnamed_705
Caption: infection (Fig. 1a and Supplementary 1). Pathway Analysis of upregulated genes showed AGE-RAGE and p5**3**  Supplementary Information 3
Genes (21): AP3M1 APPL1 ARL1 ASIC2 ATP6V0E1 BBIP1 BUB3 FBRSL1 INTS4 ITFG2 LMO2 MTHFD2L PEX2 PIH1D1 RAN UPF2 VAPA WWC2 ZNF266 ZNF721 ZSCAN9

Column: 41598_2023_30892_MOESM3_ESM.xlsx-GSE5281-Unnamed_706
Caption: infection (Fig. 1a and Supplementary 1). Pathway Analysis of upregulated genes showed AGE-RAGE and p5**3**  Supplementary Information 3
Genes (21): ANKHD1-EIF4EBP3 B3GALNT2 DFFA ELOVL5 ERLIN2 HIRIP3 INTS7 JADE2 KLF9 KRABD5 KRCC1 MATK MLF2 PIM3 RPL3 S100PBP SIK3 SLC35H1 SMAD2 SPPL2A UTP18

Column: 41598_2023_30892_MOESM3_ESM.xlsx-GSE5281-Unnamed_707
Caption: infection (Fig. 1a and Supplementary 1). Pathway Analysis of upregulated genes showed AGE-RAGE and p5**3**  Supplementary Information 3
Genes (20): ACBD6 ACTL6A ATP1B1 CCND2 CCNL1 CMC2 CWC25 INTS6 KDM4B MCTS1 MMUT MRPL23 MSTO1 NFX1 NSUN5 RHEBL1 RPL31 SLC16A5 STK38 SUCLG2

Column: 41598_2023_30892_MOESM3_ESM.xlsx-GSE5281-Unnamed_708
Caption: infection (Fig. 1a and Supplementary 1). Pathway Analysis of upregulated genes showed AGE-RAGE and p5**3**  Supplementary Information 3
Genes (21): ACAD10 CAPN2 CNDP2 CPSF1 CTC1 DHX29 DNAJB9 ENO1 HNRNPH3 IFT81 KPNA1 MCCC1 MMACHC MRPL24 MRPL47 NSUN2 TUG1 USP20 YWHAZ ZNF664 ZNF830

Column: 41598_2023_30892_MOESM3_ESM.xlsx-GSE5281-Unnamed_709
Caption: infection (Fig. 1a and Supplementary 1). Pathway Analysis of upregulated genes showed AGE-RAGE and p5**3**  Supplementary Information 3
Genes (21): AIDA BOLA1 CCDC28A CCNA2 CSTF3 EP300 FAM161A MPV17 MRPL21 MRPL48 POLR2I RCOR3 SCAF11 SH3GLB1 SIRT2 TBCD TNRC6B VPS26B WTAP ZBTB17 ZNF260

Column: 41598_2023_30892_MOESM3_ESM.xlsx-GSE5281-Unnamed_710
Caption: infection (Fig. 1a and Supplementary 1). Pathway Analysis of upregulated genes showed AGE-RAGE and p5**3**  Supplementary Information 3
Genes (20): AARS1 ACSL3 BAD BET1 DCAF13 EIF1 ELMO1 EXOC6B FXR1 JUNB MIF MPND MYLIP OSTF1 POU2F2 PSMA5 PTGR2 SFPQ TATDN1 TIA1

Column: 41598_2023_30892_MOESM3_ESM.xlsx-GSE5281-Unnamed_711
Caption: infection (Fig. 1a and Supplementary 1). Pathway Analysis of upregulated genes showed AGE-RAGE and p5**3**  Supplementary Information 3
Genes (21): ARID2 BBIP1 DNAJC18 FKBP15 GNPAT GORASP2 HELB IER3 JPT1 MLXIP MRPS18C NOL7 PIGB PRDX4 RELL1 SCFD1 SETX SRD5A1 TCERG1 UBE2E3 UTP25

Column: 41598_2023_30892_MOESM3_ESM.xlsx-GSE5281-Unnamed_712
Caption: infection (Fig. 1a and Supplementary 1). Pathway Analysis of upregulated genes showed AGE-RAGE and p5**3**  Supplementary Information 3
Genes (21): EME2 ERLIN2 FKBP14 GFPT1 ISCA1 ISY1-RAB43 MEIS2 MGME1 MRPL30 MRPL43 NOL9 PNPO PSMA3 RRAGC SLC2A9 SLC30A1 TBC1D5 THAP6 UBE2E1 ZCCHC9 ZNHIT1

Column: 41598_2023_30892_MOESM3_ESM.xlsx-GSE5281-Unnamed_713
Caption: infection (Fig. 1a and Supplementary 1). Pathway Analysis of upregulated genes showed AGE-RAGE and p5**3**  Supplementary Information 3
Genes (20): ARHGAP18 ARHGDIA B3GALT6 CETN2 CSTF1 EIF6 FMNL3 GORASP1 GSDMD KLHL42 LIN28B MRPL21 MRPL51 PPIL1 PPP2CA PSMA5 RRAGB SLC35B1 WSB1 ZBTB34

Column: 41598_2023_30892_MOESM3_ESM.xlsx-GSE5281-Unnamed_714
Caption: infection (Fig. 1a and Supplementary 1). Pathway Analysis of upregulated genes showed AGE-RAGE and p5**3**  Supplementary Information 3
Genes (21): AMN1 ASCC1 BUD23 CABP1 EEF2 EFNA2 EIF1 ERN1 FZD5 KANSL3 LAP3 MBLAC2 PCSK7 PDE12 PIH1D1 PITPNA PSMG3 TBC1D7 TRAPPC12 TUBA4A VAMP1

Column: 41598_2023_30892_MOESM3_ESM.xlsx-GSE5281-Unnamed_715
Caption: infection (Fig. 1a and Supplementary 1). Pathway Analysis of upregulated genes showed AGE-RAGE and p5**3**  Supplementary Information 3
Genes (19): ADIPOR1 ARGLU1 EMC3 FAM220A FOXP1 HNRNPUL1 MAN2B2 MMADHC MRPL51 NAA35 PA2G4 PCSK4 PWP1 RPL24 RPL35A RPS6KB2 STK25 TMEM38A TMEM9B

Column: 41598_2023_30892_MOESM3_ESM.xlsx-GSE5281-Unnamed_716
Caption: infection (Fig. 1a and Supplementary 1). Pathway Analysis of upregulated genes showed AGE-RAGE and p5**3**  Supplementary Information 3
Genes (18): ARF4 ATP6V0A1 AZI2 BMPR1B CCT6B DLD DNAJA1 GPBP1L1 HNRNPUL2 NAA38 NPTXR SETX SRCAP SSBP2 STK4 TMEM33 TUBGCP4 XRN2

Column: 41598_2023_30892_MOESM3_ESM.xlsx-GSE5281-Unnamed_717
Caption: infection (Fig. 1a and Supplementary 1). Pathway Analysis of upregulated genes showed AGE-RAGE and p5**3**  Supplementary Information 3
Genes (20): DHX15 FH GEMIN7 GUF1 H2AC6 LRP11 METTL8 PIGL PRORP RAD50 RBM22 RPN1 RPS6KA5 SQSTM1 SUPT4H1 TMEM9B ZFP36L2 ZNF251 ZNF652 ZRANB3

Column: 41598_2023_30892_MOESM3_ESM.xlsx-GSE5281-Unnamed_718
Caption: infection (Fig. 1a and Supplementary 1). Pathway Analysis of upregulated genes showed AGE-RAGE and p5**3**  Supplementary Information 3
Genes (18): ARF4 ARF6 CAMSAP2 EMC7 GPR137C HTT KPNB1 MLX MVK NOLC1 NVL PIK3R1 POLR3B POMT2 RPS19 RTN3 SIK3 SZT2

Column: 41598_2023_30892_MOESM3_ESM.xlsx-GSE5281-Unnamed_719
Caption: infection (Fig. 1a and Supplementary 1). Pathway Analysis of upregulated genes showed AGE-RAGE and p5**3**  Supplementary Information 3
Genes (18): ARF1 CASKIN2 ELAVL4 IMPDH2 KAT5 METTL9 MIEF1 NCOA2 PIGT POMT1 PUS1 RRBP1 RTF1 SLC6A6 TTLL11 UNG VCP VPS26A

Column: 41598_2023_30892_MOESM3_ESM.xlsx-GSE5281-Unnamed_720
Caption: infection (Fig. 1a and Supplementary 1). Pathway Analysis of upregulated genes showed AGE-RAGE and p5**3**  Supplementary Information 3
Genes (19): ARRB2 ATP6V0D1 DNAJA3 EMC8 FIBP FLAD1 HMGCR MRPL39 MRPL57 NOSIP NR2E1 OSGEP PIGU PRDX2 PSMD14 RECQL4 SYNRG UBC WARS1

Column: 41598_2023_30892_MOESM3_ESM.xlsx-GSE5281-Unnamed_721
Caption: infection (Fig. 1a and Supplementary 1). Pathway Analysis of upregulated genes showed AGE-RAGE and p5**3**  Supplementary Information 3
Genes (19): CBR4 CPEB1 CUTA EFCAB7 FBLIM1 FSD1L FTH1 HK2 NLRP3 PET117 POLR3G PPP4C PSEN2 PUM1 RECQL5 STARD3NL TAF1D TUG1 UBE2J1

Column: 41598_2023_30892_MOESM3_ESM.xlsx-GSE5281-Unnamed_722
Caption: infection (Fig. 1a and Supplementary 1). Pathway Analysis of upregulated genes showed AGE-RAGE and p5**3**  Supplementary Information 3
Genes (20): BEX2 DNPEP EMC9 ESF1 MAZ NIPSNAP2 PPP5C PRDX1 PSMB3 RPLP0 SAP130 SMAD2 SNX3 SPG11 STYXL1 TOR1AIP2 TRMT112 TRPC4AP USP30 VMA22

Column: 41598_2023_30892_MOESM3_ESM.xlsx-GSE5281-Unnamed_723
Caption: infection (Fig. 1a and Supplementary 1). Pathway Analysis of upregulated genes showed AGE-RAGE and p5**3**  Supplementary Information 3
Genes (19): ASAH2B DRG2 EDRF1 EID2B FOXO3 KAT7 KLHL12 LETM2 MMD NOS1 PRPF4 RPS28 SMAD3 SNX1 SSR1 TAF1B TBCEL TMEM67 UNG

Column: 41598_2023_30892_MOESM3_ESM.xlsx-GSE5281-Unnamed_724
Caption: infection (Fig. 1a and Supplementary 1). Pathway Analysis of upregulated genes showed AGE-RAGE and p5**3**  Supplementary Information 3
Genes (20): BMS1 BTRC EEA1 GGA2 GPR180 IMMP1L KIAA0319L MYEF2 NCDN NIPBL POLR3H PPP1R12A PRPF6 RPS27 TBCC TMEM25 TOR1AIP1 UQCC5 USP47 ZNF706

Column: 41598_2023_30892_MOESM3_ESM.xlsx-GSE5281-Unnamed_725
Caption: infection (Fig. 1a and Supplementary 1). Pathway Analysis of upregulated genes showed AGE-RAGE and p5**3**  Supplementary Information 3
Genes (19): ATXN1 B2M BRAP CDK10 CFAP20 CHMP4B EIF5A2 GGA1 IKBKB MEF2D MRPL40 MRPS9 PCBP1 POLR3K PTGIS RAD23A RTN4 SLC31A1 TBCB

Column: 41598_2023_30892_MOESM3_ESM.xlsx-GSE5281-Unnamed_726
Caption: infection (Fig. 1a and Supplementary 1). Pathway Analysis of upregulated genes showed AGE-RAGE and p5**3**  Supplementary Information 3
Genes (20): ARHGAP27 ATP5MF-PTCD1 CDK13 CRELD1 DHX36 ENHO EXTL2 H2BC5 JUND LMBR1 MACROH2A1 MDH1B METAP1 MYL12A PMS1 PTGES3 RAD23B SIL1 TMEM43 ZNF664

Column: 41598_2023_30892_MOESM3_ESM.xlsx-GSE5281-Unnamed_727
Caption: infection (Fig. 1a and Supplementary 1). Pathway Analysis of upregulated genes showed AGE-RAGE and p5**3**  Supplementary Information 3
Genes (18): AGFG2 CRELD2 FUBP1 FUT8 NFYC NKRF NR4A2 PA2G4 PCBP2 PPP2R5C PTDSS1 RBM39 RPLP2 SLC38A2 TCOF1 TRMT10B TRMT61B VSIG10L

Column: 41598_2023_30892_MOESM3_ESM.xlsx-GSE5281-Unnamed_728
Caption: infection (Fig. 1a and Supplementary 1). Pathway Analysis of upregulated genes showed AGE-RAGE and p5**3**  Supplementary Information 3
Genes (19): DRC8 GRHPR METAP2 MLH1 MPHOSPH10 NPHP3 PPP1R12B PSMB3 RABGAP1 RBM12 SCFD2 SENP2 SKP1 SLC16A1 SOCS7 TAF15 TMEM186 TRIP6 ZCCHC7

Column: 41598_2023_30892_MOESM3_ESM.xlsx-GSE5281-Unnamed_729
Caption: infection (Fig. 1a and Supplementary 1). Pathway Analysis of upregulated genes showed AGE-RAGE and p5**3**  Supplementary Information 3
Genes (20): ARHGAP30 BRPF3 CAMTA1 CDK10 IBA57 LRRC47 PET100 POMGNT2 RAB11A RNF157 RPAIN RPLP2 SEC22C SRRM2 TAF13 TCERG1 TMEM68 TUT7 VPS8 ZBED5

Column: 41598_2023_30892_MOESM3_ESM.xlsx-GSE5281-Unnamed_730
Caption: infection (Fig. 1a and Supplementary 1). Pathway Analysis of upregulated genes showed AGE-RAGE and p5**3**  Supplementary Information 3
Genes (18): ABT1 ACVR2A ARVCF CDK13 COPA DET1 DNM1 GTF3C1 INTS4 ISCA1 MDH1 MEF2D NSUN5 RAB11B SRD5A3 TRPM7 ZFHX3 ZSCAN2

Column: 41598_2023_30892_MOESM3_ESM.xlsx-GSE5281-Unnamed_731
Caption: infection (Fig. 1a and Supplementary 1). Pathway Analysis of upregulated genes showed AGE-RAGE and p5**3**  Supplementary Information 3
Genes (19): ARG2 C2CD5 COPB1 INTS7 IRGQ KBTBD3 KLHL28 LRATD1 LRRC49 MNT NDUFB4 NUS1 OGG1 QKI RIOK2 SRRM4 SRSF10 STAT1 ZCCHC2

Column: 41598_2023_30892_MOESM3_ESM.xlsx-GSE5281-Unnamed_732
Caption: infection (Fig. 1a and Supplementary 1). Pathway Analysis of upregulated genes showed AGE-RAGE and p5**3**  Supplementary Information 3
Genes (19): ABHD17B CDH13 CISD1 DSTYK ELOVL5 EMG1 GPSM1 IFRD2 INTS6 NSUN6 PGRMC2 RIOK1 SSH1 STAT2 STK25 TRMT10C ZBTB49 ZCCHC10 ZRANB2

Column: 41598_2023_30892_MOESM3_ESM.xlsx-GSE5281-Unnamed_733
Caption: infection (Fig. 1a and Supplementary 1). Pathway Analysis of upregulated genes showed AGE-RAGE and p5**3**  Supplementary Information 3
Genes (20): CAB39L DHX29 GCLC IFRD1 KBTBD6 MDM2 MRPL47 MRPL49 PWP1 RBM42 SERTAD1 SLC16A1 SLC2A13 STAT3 SYNRG TERF2IP TMSB4X TSEN15 ZBTB43 ZMAT2

Column: 41598_2023_30892_MOESM3_ESM.xlsx-GSE5281-Unnamed_734
Caption: infection (Fig. 1a and Supplementary 1). Pathway Analysis of upregulated genes showed AGE-RAGE and p5**3**  Supplementary Information 3
Genes (19): AAK1 ANXA7 BMP1 FN3KRP INTS9 LRRC40 MCPH1 MRPL48 NR6A1 RPS15 SAMD4B SLC2A1 SLC35E3 SLC35F5 TAF7 TINF2 USP9X YIPF4 ZBTB41

Column: 41598_2023_30892_MOESM3_ESM.xlsx-GSE5281-Unnamed_735
Caption: infection (Fig. 1a and Supplementary 1). Pathway Analysis of upregulated genes showed AGE-RAGE and p5**3**  Supplementary Information 3
Genes (17): CAMK2B CRIPT GOLGA5 GSTA4 INTS8 KLHDC4 MRPL43 NSUN6 PARD6A QRICH1 RPS28 STAT1 TAF4B TIGD1 TMEM177 USP39 XRN2

Column: 41598_2023_30892_MOESM3_ESM.xlsx-GSE5281-Unnamed_736
Caption: infection (Fig. 1a and Supplementary 1). Pathway Analysis of upregulated genes showed AGE-RAGE and p5**3**  Supplementary Information 3
Genes (19): AARS1 CCNG2 CEP43 CPSF7 FCHO2 FUBP3 GATAD2B GBE1 HECA LRRC41 MDH2 MRPL47 PRKRA RPS19 SLCO4A1 TAB2 TSLIG3B YBX3 ZC3H10

Column: 41598_2023_30892_MOESM3_ESM.xlsx-GSE5281-Unnamed_737
Caption: infection (Fig. 1a and Supplementary 1). Pathway Analysis of upregulated genes showed AGE-RAGE and p5**3**  Supplementary Information 3
Genes (20): ARL6IP6 CAPZA1 CASP8 CCNG1 CREBRF GATAD2A GCLM HELQ MAGEF1 NAA15 NIPA2 NRXN1 RNF168 SAP18 SIK1 SIRT3 STAT3 TUBGCP4 WASL ZNF599

Column: 41598_2023_30892_MOESM3_ESM.xlsx-GSE5281-Unnamed_738
Caption: infection (Fig. 1a and Supplementary 1). Pathway Analysis of upregulated genes showed AGE-RAGE and p5**3**  Supplementary Information 3
Genes (19): AATF BYSL CAMK2A CCDC174 CORO7 ESYT1 FAHD2A LRRC20 LSM14A MRPL44 NBR1 NDUFA8 RPL10 SLC38A12 SRA1 SRRM2 STXBP3 UQCC3 ZNF655

Column: 41598_2023_30892_MOESM3_ESM.xlsx-GSE5281-Unnamed_739
Caption: infection (Fig. 1a and Supplementary 1). Pathway Analysis of upregulated genes showed AGE-RAGE and p5**3**  Supplementary Information 3
Genes (20): COG8 DAZAP2 DCUN1D5 ENGASE NDUFA6 NFE2L2 NRXN3 NUP42 PEPD PIGC RBM27 RBM45 RHBDD2 RSF1 SF3B6 SIRT2 SNAPC3 TMCO6 TMEM160 TMEM60

Column: 41598_2023_30892_MOESM3_ESM.xlsx-GSE5281-Unnamed_740
Caption: infection (Fig. 1a and Supplementary 1). Pathway Analysis of upregulated genes showed AGE-RAGE and p5**3**  Supplementary Information 3
Genes (19): ARV1 CCDC167 COQ9 CSTF3 DAZAP1 FABP5 FRA10AC1 GSK3B HSP90AB1 IFRD2 MCF2L MRPL53 MZT2B NDUFA5 NRXN2 RPL11 SPSB3 TAF3 ZCCHC17

Column: 41598_2023_30892_MOESM3_ESM.xlsx-GSE5281-Unnamed_741
Caption: infection (Fig. 1a and Supplementary 1). Pathway Analysis of upregulated genes showed AGE-RAGE and p5**3**  Supplementary Information 3
Genes (19): ARRB1 ARRDC2 BCLAF1 COIL EIF2S1 FEN1 MGA MRPL51 MZT2A NCALD NDUFA13 RPL26L1 SERBP1 TMEM168 TMEM59 TWF1 USP30 WBP1L YWHAB

Column: 41598_2023_30892_MOESM3_ESM.xlsx-GSE5281-Unnamed_742
Caption: infection (Fig. 1a and Supplementary 1). Pathway Analysis of upregulated genes showed AGE-RAGE and p5**3**  Supplementary Information 3
Genes (19): ATP2A2 CCDC171 CCNT1 DHX15 DIAPH1 GNA13 GPSM3 HASPIN IMMT METTL3 MRPL50 NADK2 NDUFA11 NLK RNF139 RPL14 TMEM33 TTLL5 UBXN1

Column: 41598_2023_30892_MOESM3_ESM.xlsx-GSE5281-Unnamed_743
Caption: infection (Fig. 1a and Supplementary 1). Pathway Analysis of upregulated genes showed AGE-RAGE and p5**3**  Supplementary Information 3
Genes (20): CAPZB CCND1 CHD4 CHMP2A DGUOK FAF1 H1-2 IGFBPL1 JMJD6 KDM1A LYSMD3 PIGG PIGM PSMC3 REV3L RNF138 RPL15 TRIO UBXN7 ZBTB24

Column: 41598_2023_30892_MOESM3_ESM.xlsx-GSE5281-Unnamed_744
Caption: infection (Fig. 1a and Supplementary 1). Pathway Analysis of upregulated genes showed AGE-RAGE and p5**3**  Supplementary Information 3
Genes (19): ACAA1 AFG3L2 BUD23 COPE DCAF8 ERICH3 HMG20A HMGB1 KLF11 LYRM7 PIGL SNRK TSLIG1 UBE2D2 UBXN4 UTP14A ZNF584 ZNF589 ZWILCH

Column: 41598_2023_30892_MOESM3_ESM.xlsx-GSE5281-Unnamed_745
Caption: infection (Fig. 1a and Supplementary 1). Pathway Analysis of upregulated genes showed AGE-RAGE and p5**3**  Supplementary Information 3
Genes (20): AFF4 CSE1L DCAF7 DLD ERC1 GABPA HES1 KARS1 KDM5A KLF12 MLEC P4HB PIGG RNF130 SPPL3 TIMMDC1 TPRA1 WARS1 ZNF211 ZSCAN9

Column: 41598_2023_30892_MOESM3_ESM.xlsx-GSE5281-Unnamed_746
Caption: infection (Fig. 1a and Supplementary 1). Pathway Analysis of upregulated genes showed AGE-RAGE and p5**3**  Supplementary Information 3
Genes (18): ABCC1 AFF1 CCNT1 CWC25 DCAF6 EPB41L4B PDE12 PDSS1 PSENEN SMAP2 TCAIM TP53BP1 UBE2D3 VAMP3 VMA22 VPS37C WBP11 ZNF235

Column: 41598_2023_30892_MOESM3_ESM.xlsx-GSE5281-Unnamed_747
Caption: infection (Fig. 1a and Supplementary 1). Pathway Analysis of upregulated genes showed AGE-RAGE and p5**3**  Supplementary Information 3
Genes (19): ABCC5 ARF6 ARNT BLCAP BUB3 CNDP2 CREB3L2 CSE1L GPHN NCOA3 NNT ODAD3 PARP2 SMAP1 SOWAHC TMF1 TRMT1L TSEN2 TTC9C

Column: 41598_2023_30892_MOESM3_ESM.xlsx-GSE5281-Unnamed_748
Caption: infection (Fig. 1a and Supplementary 1). Pathway Analysis of upregulated genes showed AGE-RAGE and p5**3**  Supplementary Information 3
Genes (20): ACAD9 ADAT2 BANP BCL7A DBI EIF4ENIF1 EME2 MIEF1 PDE4D PIP4K2B PTPN2 RFWD3 RSPRY1 SNCB STRADB TMF1 VCP VEZF1 XRN2 ZBTB20

Column: 41598_2023_30892_MOESM3_ESM.xlsx-GSE5281-Unnamed_749
Caption: infection (Fig. 1a and Supplementary 1). Pathway Analysis of upregulated genes showed AGE-RAGE and p5**3**  Supplementary Information 3
Genes (20): ATP6V0A1 CCNI CNPPD1 COMMD3 FAM162A GUF1 H2AX MRPL54 OVCA2 PARP6 RABEPK RBM8A RNF146 RTTN RUVBL1 SLC25A15 TRMT6 VAT1L YY1 ZDHHC16

Column: 41598_2023_30892_MOESM3_ESM.xlsx-GSE5281-Unnamed_750
Caption: infection (Fig. 1a and Supplementary 1). Pathway Analysis of upregulated genes showed AGE-RAGE and p5**3**  Supplementary Information 3
Genes (20): ATP6V0B CCDC148 COP1 DBF4 H2AZ2 HSDL1 JUNB KDM4C LAMTOR5 MRPL55 MRPS2 NARS2 NUS1 PLEKHB2 SESN3 SLC16A6 SNAPC5 STYXL1 TFAM ZDHHC17

Column: 41598_2023_30892_MOESM3_ESM.xlsx-GSE5281-Unnamed_751
Caption: infection (Fig. 1a and Supplementary 1). Pathway Analysis of upregulated genes showed AGE-RAGE and p5**3**  Supplementary Information 3
Genes (20): ANKRD39 ARAP1 CADPS COMMD1 GLRX3 ITFG1 MED1 MRPL54 RECQL4 RNF19B RPS4X RTN4 RUVBL2 SLC25A40 SLC35E1 STRBP TMEM41B TRAPPC12 VDAC2 ZNF639
